Paper: PMC12308924
Gene lists read by software from the paper's tables and supplementary files (Rummagene). Names were converted to human gene symbols, whatever the organism studied; row order is not kept.

Column: 12885_2025_Article_14643.nxml-Table_2-Description
Genes (45): BLK, CCR7, CCR8, CD1C, CD2, CD274, CD3E, CD3G, CD68, CD79A, CD8B, CSF2, CTLA4, CXCL10, CXCL9, GZMB, HAVCR2, HLA-DPA1, HLA-DQB1, HLA-DRA, IFNG, IL10, IL13, IL17A, IL21, IRF5, ITGAX, KIR2DL3, KIR2DL4, KIR3DL1, KIR3DL2, KIR3DL3, LAG3, MS4A4A, MT-CO2, NRP1, STAT1, STAT4, STAT5A, STAT5B, STAT6, STIM1, TBX21, TGFB1, VSIG4
